Paper: PMC4980628
Source: Rummagene, which extracts columns of genes from supplementary tables. Genes are given as human symbols even where the study used another organism, and not in the table's order.

Column: srep31128.nxml--Gene_Name
Caption: publication13 while the others have been annotated and are presented in this work (see **Table 2**)  Example of manually curated interactorsCBX5CDKN2ADKFZp686L11144FN1GSK3BHDAC1HDAC2HNRNPLID2KIFAP3KLF4MCM7MYBBP1APARD3PIAS4RPS6VBP1ZNF197
Genes (17): GSK3B HDAC2 HNRNPL PIAS4 PARD3 MYBBP1A HDAC1 CBX5 CDKN2A VBP1 ZNF197 FN1 KIFAP3 KLF4 MCM7 RPS6 ID2
